Paper: PMC8206132
Gene lists read by software from the paper's tables and supplementary files (Rummagene). Names were converted to human gene symbols, whatever the organism studied; row order is not kept.

Column: 41598_2021_Article_92091.nxml--Gene_symbol
Caption: identify the immune microenvironment-related prognostic markers using the survival and expression data of above **1**  14 immune-related genes positively correlated with both OS and PFS of ECWASGZMHCD7NKG7LINC01871TRACCD8ATRBC2CD3EIGSF6RASAL3ITGALS1PR4CCL4
Genes (12): IGSF6, GZMH, NKG7, WAS, RASAL3, CD8A, S1PR4, CD7, ITGAL, NCOR2, CD3E, CCL4
